Source: Rummagene, which extracts columns of genes from supplementary tables. Genes are given as human symbols even where the study used another organism, and not in the table's order.

Genes (70): NAPRT, SOX15, ARSI, TNFRSF25, BICDL2, THBS2, LSS, DOK3, PDE4C, KATNAL2, VIM, AVPR1B, KCNAB3, GSTP1, SOX8, PPP2R2C, LKAAEAR1, PCSK9, FOXD1, ERG, GPR162, ADAMTS18, TIGD7, SCX, CLEC14A, CDHR3, PLA2G3, GPR119, TCF4, SFRP5, CHST1, CLDN5, CD8B, GLP2R, IL17B, CFAP44, IL21R, FSTL1, TMEM45A, LIPG, NRN1, LIAT1, CNIH2, FSD1, ZNF320, MECOM, NOL4, FZD2, TSPAN10, EFNB2, ACAT2, CHRNA2, TSPEAR, YJEFN3, FADS2, TMEM240, APLN, RNF224, NPPA, WDR97, TUBB1, TLX2, EDN1, GSTT4, KDR, SNX32, SLC12A3, SGPP2, SLC26A9, TP53I11
Column: mmc2.xlsx-Hepg2-Unnamed_1

Paper: PMC13091525
